Paper: PMC8166284
Gene lists read by software from the paper's tables and supplementary files (Rummagene). Names were converted to human gene symbols, whatever the organism studied; row order is not kept.

Column: Table3.XLS-SNP_Information-Gene; Table2.DOCX-0-Gene
Caption: Click here for additional data file
Genes (5): GKN2, EFNA1, YBX1, BRD2, LGR5
